Paper: PMC8313568
Source: Rummagene, which extracts columns of genes from supplementary tables. Genes are given as human symbols even where the study used another organism, and not in the table's order.

Column: 41598_2021_Article_94027.nxml--Gene_names
Caption: As shown in Fig. **2**  Differentially expressed proteins in the fragile X nascent proteome. Thirty proteins are found differentially expressed (p < 0.05) in the nascent proteome of the fragile X group. From those proteins, 11 are also found deregulated in the total proteome (q < 0.01) of the fragile X group and 5 where only detected in the nascent proteomeAHNAKATP2A3PDIA3PF4TLN1FERMT3HIST1H4AILKMPOANXA2VCLSPP2HIST1H2AC; HIST3H2APRPF40APRPF38BAP3D1GNAI2NCLDEKH1FXRAB1B; RAB1CSNRPD3SNRPERPL30RPL7H2AFYNOP58RPS18PCBP1TOP1
Genes (28): AHNAK, ANXA2, AP3D1, ATP2A3, DEK, FERMT3, GNAI2, H1-10, H4C1, ILK, MACROH2A1, MPO, NOP58, NUCLEOLIN, PCBP1, PDIA3, PF4, PRPF38B, PRPF40A, RPL30, RPL7, RPS18, SNRPD3, SNRPE, SPP2, TLN1, TOP1, VCL

Column: 41598_2021_94027_MOESM2_ESM.xlsx-Table_S1-Gene_names
Caption: 1752 and 1768 were identified in fragile X and control individuals respectively (Supplementary Table **S1**)  Supplementary Tables
Genes (1699): AARS1, ABCE1, ABCF1, ABHD10, ABHD14B, ABI1, ABRACL, ACAA1, ACAA2, ACADM, ACADSB, ACADVL, ACAP1, ACAP2, ACAT1, ACAT2, ACLY, ACO1, ACO2, ACOT7, ACOT9, ACP1, ACSL4, ACTB, ACTBL2, ACTG1, ACTL6A, ACTN1, ACTN4, ACTR1A, ACTR1B, ACTR2, ACTR3, ADA, ADAM10, ADAR, ADD1, ADD3, ADH5, ADK, ADPRS, ADRM1, ADSL, ADSS2, AFG3L2, AGFG1, AGK, AGL, AGPS, AHCY, AHCYL1, AHNAK, AHSA1, AIFM1, AIMP1, AIMP2, AIP, AK1, AK2, AK3, AKR1A1, AKR1B1, AKR7A2, ALAD, ALDH16A1, ALDH1A1, ALDH2, ALDH3A2, ALDH4A1, ALDH9A1, ALDOA, ALDOC, ALOX12, ALOX5, ALOX5AP, ALYREF, AMPD2, ANK1, ANKFY1, ANKRD44, ANP32A, ANP32B, ANP32E, ANXA1, ANXA11, ANXA2, ANXA3, ANXA4, ANXA5, ANXA6, ANXA7, AP1B1, AP1G1, AP1M1, AP1S2, AP2A1, AP2A2, AP2B1, AP2M1, AP3B1, AP3M1, APBB1IP, APEH, APEX1, API5, APMAP, APOBEC3C, APOBEC3G, APOBR, APP, APPL1, APRT, ARAP1, ARCN1, ARF4, ARF5, ARF6, ARFGEF2, ARHGAP1, ARHGAP17, ARHGAP18, ARHGAP25, ARHGAP4, ARHGAP45, ARHGAP6, ARHGAP9, ARHGDIA, ARHGDIB, ARHGEF1, ARHGEF2, ARHGEF6, ARHGEF7, ARL6IP5, ARL8B, ARPC1B, ARPC2, ARPC3, ARPC4, ARPC5, ARPC5L, ARRB1, ARRB2, ARSA, ASAH1, ASAP2, ATG3, ATIC, ATL3, ATM, ATP1A1, ATP1B3, ATP2A2, ATP2A3, ATP2B4, ATP5F1A, ATP5F1B, ATP5F1C, ATP5ME, ATP5MF, ATP5MG, ATP5MK, ATP5PB, ATP5PD, ATP5PF, ATP5PO, ATP6V0D1, ATP6V1A, ATP6V1B2, ATP6V1E1, ATP6V1G1, AZU1, B2M, BACC1, BAG6, BANF1, BASP1, BAX, BCAP31, BCKDHB, BCL2L13, BID, BIN1, BIN2, BKGD, BLMH, BLVRA, BLVRB, BOLA2, BPI, BRCC3, BRK1, BROX, BSG, BTF3, BTF3L4, BTK, BUB3, C1QBP, CA1, CA2, CAB39, CACYBP, CAD, CALD1, CALR, CALU, CAMK1, CAND1, CANX, CAP1, CAPG, CAPN1, CAPN2, CAPNS1, CAPRIN1, CAPZA1, CAPZA2, CAPZB, CARS1, CASP1, CASP3, CASS4, CAST, CAT, CAVIN2, CBFB, CBR1, CBX1, CBX3, CCAR1, CCAR2, CCT2, CCT3, CCT4, CCT5, CCT6A, CCT7, CCT8, CD14, CD226, CD247, CD2AP, CD36, CD3E, CD44, CD47, CD48, CD5, CD6, CD84, CD9, CDA, CDC37, CDC42, CDC5L, CDIPT, CDK1, CDK5RAP3, CDS2, CDV3, CELF2, CES1, CFL1, CHCHD3, CHD4, CHMP4A, CHMP4B, CHMP5, CHORDC1, CIRBP, CKAP4, CKAP5, CLC, CLIC1, CLIC3, CLIC4, CLINT1, CLPP, CLTC, CLU, CMIP, CMPK1, CMTM5, CNBP, CNDP2, CNN2, CNP, CNPY2, CNPY3, CNST, COASY, COMMD9, COMT, COPA, COPB1, COPB2, COPE, COPG1, COPS2, COPS3, COPS4, COPS5, COPS6, COPS8, COPZ1, CORO1A, CORO1B, CORO1C, CORO7, COTL1, COX4I1, COX5A, COX5B, COX6B1, COX7A2, COX7C, CPNE1, CPNE3, CPPED1, CPSF6, CPT1A, CRIP1, CRKL, CRLF3, CROCC, CRYZ, CS, CSDE1, CSE1L, CSK, CSRP1, CSTB, CSTF3, CTBP1, CTPS1, CTSA, CTSB, CTSC, CTSD, CTSS, CTSZ, CTTN, CUL2, CUL3, CUTA, CYB5B, CYB5R1, CYB5R3, CYBB, CYC1, CYCS, CYFIP1, CYFIP2, CYRIB, CZIB, DAPP1, DARS1, DARS2, DAZAP1, DBI, DBN1, DBNL, DCPS, DCTN1, DCTN2, DCUN1D1, DCXR, DDB1, DDI2, DDOST, DDRGK1, DDX1, DDX17, DDX18, DDX21, DDX39A, DDX39B, DDX3X, DDX46, DDX5, DDX6, DECR1, DEK, DENR, DERA, DGKA, DHRS7, DHX15, DHX9, DIABLO, DIAPH1, DKC1, DLAT, DLD, DLST, DMTN, DNAJA1, DNAJA2, DNAJB1, DNAJB11, DNAJC8, DNM1L, DNM2, DNPEP, DNPH1, DOCK10, DOCK11, DOCK2, DOCK8, DOK2, DOK3, DPM1, DPP3, DPP7, DPY30, DPYSL2, DR1, DRG1, DSTN, DUSP3, DYNC1H1, DYNC1LI1, DYNLL1, ECH1, ECHDC1, ECHS1, ECI1, EDF1, EEF1B2, EEF1D, EEF1G, EEF2, EFHD2, EFTUD2, EHD1, EHD3, EHD4, EIF2AK2, EIF2S1, EIF2S2, EIF3A, EIF3B, EIF3D, EIF3E, EIF3F, EIF3G, EIF3H, EIF3I, EIF3J, EIF3K, EIF3L, EIF3M, EIF4A1, EIF4A2, EIF4A3, EIF4E, EIF4G1, EIF4G2, EIF4H, EIF5, EIF5B, EIF6, ELANE, ELAVL1, ELMO1, ELOB, ELOC, EMD, EMILIN1, EML2, EML4, ENDOD1, ENO1, ENO2, ENOPH1, ENPP4, ENSA, EPB41, EPB42, EPHX2, EPRS1, EPS15, EPS15L1, ERAP1, ERAP2, ERBIN, ERH, ERLIN2, ERO1A, ERP29, ERP44, ESAM, ESD, ESYT1, ESYT2, ETF1, ETFA, ETFB, ETHE1, EVL, EWSR1, EZR, F11R, F13A1, F5, FABP5, FAH, FAM107B, FAM114A2, FARSA, FARSB, FASN, FBL, FBP1, FCN1, FDPS, FEN1, FERMT3, FGA, FGB, FGD3, FGG, FH, FHL1, FHOD1, FIS1, FKBP15, FKBP1A, FKBP2, FKBP3, FKBP4, FKBP5, FLII, FLNA, FLNB, FLNC, FLOT1, FLOT2, FMNL1, FN1, FN3K, FNBP1, FNTA, FUBP1, FUS, FYB1, G3BP1, G6PD, GAA, GALE, GALK1, GALM, GANAB, GAPDH, GAR1, GART, GATD1, GBE1, GBP1, GBP2, GBP5, GCA, GCLM, GCN1, GDI1, GDI2, GET3, GFUS, GGCT, GGH, GIMAP1, GIMAP4, GIMAP5, GIMAP7, GIMAP8, GIT1, GLB1, GLG1, GLIPR2, GLO1, GLOD4, GLRX, GLRX3, GLS, GLTP, GLYR1, GMFB, GMFG, GMIP, GMPPA, GMPPB, GMPR, GMPS, GNA13, GNAI2, GNAI3, GNAQ, GNAS, GNAZ, GNB1, GNB2, GNB4, GNG2, GNLY, GNPDA1, GOLPH3, GORASP2, GOT1, GOT2, GP1BA, GP1BB, GP5, GP6, GP9, GPD2, GPI, GPS1, GPSM3, GPX1, GPX4, GRAP2, GRB2, GRHPR, GRK2, GSDMD, GSN, GSPT1, GSR, GSS, GSTK1, GSTM2, GSTM3, GSTM4, GSTO1, GSTP1, GTF2I, GTPBP2, GUCY1B1, GYG1, GYS1, GZMH, GZMK, H1-10, H1-2, H1-5, H3-3A, H3C15, H4C1, HADH, HADHA, HADHB, HAGH, HARS1, HBA1, HBB, HBD, HBG2, HCFC1, HCLS1, HDAC1, HDGF, HDHD2, HEBP1, HEBP2, HEXA, HEXB, HGS, HIBADH, HIBCH, HINT1, HINT2, HK1, HK3, HLA-A, HLA-C, HLA-DPA1, HLA-DRA, HLA-DRB1, HLA-F, HM13, HMBS, HMGA1, HMGB1, HMGB2, HMGCL, HMOX2, HNRNPA0, HNRNPA2B1, HNRNPA3, HNRNPAB, HNRNPD, HNRNPDL, HNRNPF, HNRNPH1, HNRNPH2, HNRNPH3, HNRNPK, HNRNPL, HNRNPM, HNRNPR, HNRNPU, HNRNPUL1, HNRNPUL2, HP1BP3, HPCAL1, HPRT1, HPSE, HSD17B10, HSD17B11, HSD17B12, HSD17B4, HSDL2, HSP90AA1, HSP90AB1, HSP90B1, HSPA2, HSPA4, HSPA5, HSPA8, HSPA9, HSPB1, HSPD1, HSPE1, HSPH1, HUWE1, HYOU1, IAH1, IARS1, IARS2, ICAM2, ICAM3, IDE, IDH1, IDH2, IDH3A, IFI16, IKBKG, IL16, ILF2, ILF3, ILK, ILKAP, IMMT, IMPA1, IMPDH2, INF2, INPP5D, IPO5, IPO7, IQGAP1, IQGAP2, ISOC1, IST1, ITGA2, ITGA2B, ITGA6, ITGAL, ITGAM, ITGB1, ITGB2, ITGB3, ITPA, ITPR1, IVD, JAM3, KALRN, KARS1, KCNAB2, KCNQ1, KCTD12, KHDRBS1, KHSRP, KIF2A, KIF5B, KPNA1, KPNA3, KPNA4, KPNB1, KRT18, KTN1, LACTB, LAMP1, LAMP2, LAMTOR1, LAMTOR5, LANCL1, LAP3, LARS1, LASP1, LBR, LCK, LCN2, LCP1, LCP2, LDHA, LDHB, LEMD2, LETM1, LGALS1, LGALS3, LGALSL, LIMD2, LIMS1, LIPA, LMAN1, LMAN2, LMNA, LMNB1, LMNB2, LNPEP, LONP1, LPXN, LRBA, LRCH4, LRPPRC, LRRC47, LRRC59, LRRFIP1, LSM2, LSM8, LSP1, LTA4H, LTBP1, LTF, LUC7L2, LUC7L3, LY6G6F, LYN, LYPLA1, LYPLA2, LYZ, LZIC, M6PR, MACF1, MACROH2A1, MAGT1, MAN2B1, MANF, MAOB, MAP1S, MAP2K1, MAP2K2, MAP2K3, MAP4, MAPK1, MAPK14, MAPRE1, MAPRE2, MAT2A, MAT2B, MATR3, MAVS, MCTS1, MCU, MDH1, MDH2, ME2, MECP2, MESD, METAP1, METAP2, MGLL, MGMT, MGST3, MICAL1, MIF, MLEC, MMRN1, MNDA, MOB4, MOGS, MPI, MPO, MPP1, MPST, MSN, MT-CO2, MTAP, MTCH2, MTDH, MTHFD1, MTPN, MTREX, MVP, MYCBP, MYH9, MYL12B, MYL6, MYL9, MYLK, MYO18A, MYO1F, MYO1G, NAAA, NACA, NAE1, NAGK, NAMPT, NANS, NAP1L1, NAP1L4, NAPA, NAPRT, NARS1, NASP, NAXE, NBEAL2, NCF2, NCK2, NCKAP1L, NDRG1, NDUFA10, NDUFA13, NDUFA5, NDUFA8, NDUFA9, NDUFAB1, NDUFB4, NDUFB9, NDUFS1, NDUFS2, NDUFS3, NDUFS8, NDUFV1, NDUFV2, NECAP2, NEDD8, NEK9, NEXN, NFKB1, NHERF1, NHLRC2, NIBAN1, NID1, NIF3L1, NIPSNAP1, NIPSNAP2, NIPSNAP3A, NIT1, NIT2, NME1, NMT1, NNT, NONO, NOP56, NOP58, NPC2, NPEPPS, NPLOC4, NPM1, NRAS, NSF, NSFL1C, NSUN2, NT5C, NT5C3A, NUBP2, NUCB2, NUCLEOLIN, NUDC, NUDT2, NUDT21, NUDT5, NUMA1, NUP210, NUP50, NUP93, NUTF2, OAS2, OCIAD1, OGDH, OLA1, OPA1, OSBPL8, OSGEP, OSTF1, OTUB1, OXCT1, OXSR1, P4HB, PA2G4, PABPC1, PABPN1, PACS1, PACSIN2, PADI2, PADI4, PAFAH1B1, PAFAH1B2, PAICS, PAK2, PARK7, PARP1, PARVB, PARVG, PAXX, PBDC1, PCBP1, PCBP2, PCMT1, PCNA, PCYOX1, PCYOX1L, PDAP1, PDCD10, PDCD4, PDCD6, PDCD6IP, PDE5A, PDHA1, PDHB, PDIA3, PDIA4, PDIA5, PDIA6, PDLIM1, PDLIM2, PDLIM5, PDLIM7, PDS5A, PDS5B, PDXK, PEA15, PEBP1, PECAM1, PEF1, PEPD, PF4, PF4V1, PFAS, PFDN2, PFDN4, PFDN5, PFDN6, PFKL, PFKP, PFN1, PGAM1, PGD, PGK1, PGLS, PGM1, PGM2, PGRMC1, PGRMC2, PHB1, PHB2, PHGDH, PHPT1, PICALM, PIK3CD, PIK3R1, PIN1, PIP, PIP4K2A, PITHD1, PITPNA, PITPNB, PITRM1, PKM, PKN1, PLAA, PLBD1, PLCB2, PLCG2, PLEC, PLEK, PLEKHO2, PLIN3, PLPBP, PLS3, PML, PMVK, PNP, PPA1, PPA2, PPBP, PPIA, PPIB, PPIF, PPIL3, PPM1A, PPM1F, PPP1CA, PPP1CB, PPP1R12A, PPP1R18, PPP1R7, PPP2CA, PPP2R1A, PPP2R2A, PPP3CA, PPP3R1, PPP4C, PPP6C, PPP6R1, PPT1, PRCP, PRDX1, PRDX2, PRDX3, PRDX4, PRDX5, PRDX6, PREP, PRF1, PRKACA, PRKACB, PRKAG1, PRKAR1A, PRKAR2A, PRKAR2B, PRKCA, PRKCB, PRKCD, PRKCSH, PRKDC, PRKG1, PRMT1, PROS1, PRPF19, PRPF6, PRPF8, PRPS1, PRPS2, PRPSAP2, PRRC1, PRTN3, PSAP, PSIP1, PSMA1, PSMA2, PSMA3, PSMA4, PSMA5, PSMA6, PSMA7, PSMB1, PSMB10, PSMB2, PSMB3, PSMB4, PSMB8, PSMB9, PSMC1, PSMC2, PSMC3, PSMC4, PSMC5, PSMC6, PSMD1, PSMD11, PSMD12, PSMD13, PSMD14, PSMD2, PSMD3, PSMD4, PSMD5, PSMD6, PSMD7, PSMD8, PSMD9, PSME1, PSME2, PSME3, PSMF1, PSPC1, PSTPIP2, PTBP1, PTBP3, PTGES2, PTGES3, PTGS1, PTK2B, PTMA, PTPA, PTPN1, PTPN11, PTPN12, PTPN6, PTPN7, PTPRC, PTPRJ, PTRHD1, PUF60, PURA, PXN, PYCARD, PYGB, PYGL, QDPR, RAB10, RAB11B, RAB14, RAB18, RAB1A, RAB1B, RAB21, RAB27A, RAB27B, RAB2A, RAB32, RAB35, RAB3D, RAB5B, RAB5C, RAB6B, RAB7A, RAB8A, RAB8B, RAC2, RACK1, RAD21, RAD23A, RAD23B, RAD50, RALA, RALB, RALY, RAN, RANBP1, RANBP2, RANGAP1, RAP1B, RAP1GAP2, RAP1GDS1, RAP2B, RARS1, RASA3, RASAL3, RASGRP2, RASSF2, RBBP4, RBBP7, RBM14, RBM3, RBM39, RBM8A, RBMX, RCC1, RCC2, RCSD1, RDH11, RECQL, RELA, RENBP, RER1, RGS10, RHOA, RHOC, RHOG, RIPOR2, RNASE2, RNASET2, RNF213, RNH1, RNPEP, RO60, ROCK1, ROCK2, RPA1, RPA2, RPA3, RPIA, RPL10, RPL10A, RPL11, RPL12, RPL13, RPL13A, RPL14, RPL15, RPL17, RPL18, RPL18A, RPL21, RPL22, RPL23A, RPL24, RPL27, RPL27A, RPL28, RPL3, RPL30, RPL31, RPL32, RPL34, RPL38, RPL4, RPL5, RPL6, RPL7, RPL7A, RPL8, RPL9, RPLP1, RPLP2, RPN1, RPN2, RPRD1B, RPS10, RPS11, RPS12, RPS13, RPS14, RPS15, RPS15A, RPS16, RPS17, RPS18, RPS19, RPS2, RPS20, RPS21, RPS23, RPS24, RPS25, RPS27, RPS3, RPS3A, RPS4X, RPS5, RPS6, RPS6KA3, RPS7, RPS8, RPS9, RPSA, RRBP1, RSU1, RTCA, RTCB, RTN3, RTN4, RTRAF, RUFY1, RUVBL1, RUVBL2, S100A10, S100A11, S100A12, S100A4, S100A6, S100A8, S100A9, S100B, SACM1L, SAE1, SAFB, SAMHD1, SAMM50, SAR1A, SARNP, SART1, SART3, SASH3, SBDS, SCAF4, SCAMP2, SCAMP3, SCCPDH, SCFD1, SCP2, SDCBP, SDHA, SDHB, SDHC, SEC13, SEC22B, SEC23A, SEC24C, SEC31A, SEC61A1, SEH1L, SELENBP1, SELP, SEMG1, SEPHS1, SERBP1, SERPINA1, SERPINB1, SERPINB10, SERPINB6, SERPINB9, SERPINE1, SET, SF1, SF3A1, SF3A3, SF3B1, SF3B2, SF3B3, SF3B4, SF3B6, SFN, SFPQ, SFXN1, SFXN3, SH2D1A, SH3BGRL, SH3BGRL2, SH3BGRL3, SH3BP1, SH3GL1, SH3GLB1, SH3KBP1, SHMT2, SIN3A, SKAP2, SKIC8, SKP1, SLC25A11, SLC25A12, SLC25A20, SLC25A24, SLC25A3, SLC25A5, SLC25A6, SLC2A1, SLC3A2, SLC4A1, SLC9A9, SLFN5, SMARCA5, SMARCC2, SMC1A, SMC3, SMCHD1, SMS, SMU1, SNAP23, SNAPIN, SNCA, SND1, SNRNP200, SNRNP70, SNRPA, SNRPA1, SNRPB2, SNRPC, SNRPD1, SNRPD2, SNRPD3, SNRPE, SNTB1, SNU13, SNX17, SNX2, SNX3, SNX5, SNX6, SOD1, SOD2, SORD, SPARC, SPCS2, SPTA1, SPTAN1, SPTB, SPTBN1, SQOR, SRC, SRGN, SRI, SRP14, SRP68, SRPRB, SRRM2, SRRT, SRSF1, SRSF3, SRSF5, SRSF7, SSB, SSBP1, SSR1, SSR4, SSRP1, STAT1, STAT3, STAT5A, STAT5B, STIM1, STING1, STIP1, STK10, STK17B, STK24, STK26, STK38, STK39, STK4, STMN1, STOM, STOML2, STRAP, STRN, STX11, STX7, STXBP2, SUB1, SUCLA2, SUCLG1, SUCLG2, SUGT1, SUN2, SUPT16H, SURF4, SYK, SYNCRIP, SYPL1, SYTL4, TAF15, TAGLN2, TALDO1, TANGO2, TAP1, TAP2, TAPBP, TARDBP, TARS1, TBC1D10C, TBC1D15, TBCA, TBCB, TBK1, TBXAS1, TCL1A, TCP1, TERF2IP, TES, TF, TFG, TGFB1, TGFB1I1, THBS1, THRAP3, THUMPD1, TIAL1, TIGAR, TIMP1, TIPE2, TJP2, TKFC, TKT, TLN1, TM9SF3, TMED10, TMED7, TMED9, TMEM43, TMOD3, TMPO, TMSB4X, TMT1A, TMX4, TNPO1, TOLLIP, TOM1, TOM1L2, TOMM40, TOMM70, TOP1, TOP2B, TOR1AIP1, TOR4A, TPD52, TPD52L2, TPI1, TPM1, TPM3, TPM4, TPP1, TPP2, TPR, TPT1, TRA2B, TRAF3IP3, TREML1, TRIM25, TRIM28, TSLIG3B, TSN, TSNAX, TST, TSTD1, TTLL12, TUBA1C, TUBA4A, TUBA8, TUBB, TUBB1, TUBB4B, TUBB6, TUBB8, TUFM, TWF2, TXN, TXN2, TXNDC17, TXNDC5, TXNL1, TXNRD1, TYMP, U2AF2, U2SURP, UBA1, UBA2, UBA3, UBA6, UBA7, UBASH3B, UBE2I, UBE2K, UBE2L3, UBE2M, UBE2O, UBE2V1, UBLCP1, UBQLN1, UBR4, UBTF, UBXN1, UBXN6, UCHL3, UFL1, UFM1, UGGT1, UGP2, UMPS, UNC13D, UNC45A, UPF1, UQCR10, UQCRB, UQCRC1, UQCRC2, UQCRFS1, UROD, USO1, USP14, USP15, USP24, USP39, USP47, USP5, USP7, USP9X, VAC14, VAMP2, VAMP8, VAPA, VARS1, VASP, VAT1, VAV1, VCL, VCP, VDAC1, VDAC2, VDAC3, VIM, VPS13C, VPS26A, VPS28, VPS29, VPS35, VPS37B, VPS4B, VTA1, VWF, WARS1, WAS, WASF2, WDFY1, WDR1, WDR37, WDR44, WDR5, WIPF1, XPNPEP1, XPO1, XPO7, XRCC5, XRCC6, XRN2, YARS1, YBX1, YWHAB, YWHAE, YWHAG, YWHAH, YWHAQ, YWHAZ, ZAP70, ZC3HAV1, ZMPSTE24, ZYX

Column: 41598_2021_94027_MOESM2_ESM.xlsx-Table_S2-Gene_names
Caption: 1752 and 1768 were identified in fragile X and control individuals respectively (Supplementary Table **S1**)  Supplementary Tables
Genes (196): ACAA2, ACTB, ACTN1, ADRM1, AHNAK, AK1, AK2, ALAD, ALDOA, ANK1, ANXA1, ANXA2, ARHGAP25, ARHGAP9, ARPC5L, ARSA, ATP2A3, ATP6V1B2, BIN2, BLVRB, CA1, CA2, CALD1, CAPN2, CASP1, CAT, CAVIN2, CD14, CD36, CD3E, CDIPT, CES1, CHCHD2, CNBP, CNDP2, CORO1C, CRLF3, CSRP1, CTSB, CTSS, CTTN, CYBB, CYRIB, DBN1, DDX3X, DEFA3, DHX15, DHX9, DNM1L, DYNC1H1, EEF2, EFHD2, EIF3A, EIF6, ELANE, ELAVL1, ERAP1, ERAP2, EZR, F13A1, FBP1, FCN1, FERMT3, FGA, FGB, FGG, FHL1, FLNA, GART, GBP5, GIMAP7, GLYR1, GNAQ, GNLY, GP1BA, GP5, GPX1, GSN, GSTO1, HBA1, HBB, HBD, HCLS1, HEXB, HK3, HLA-A, HLA-F, HMOX2, HNRNPM, HNRNPR, HP1BP3, HSD17B10, HYOU1, IARS2, INF2, INPP5D, IQGAP1, ITGA2B, ITGA6, ITGAL, ITGAM, ITGB1, ITGB2, ITGB3, KCNAB2, LAMP2, LCN2, LCP1, LGALS1, LGALSL, LIMS1, LMNB2, LTA4H, LTF, MAPRE2, MNDA, MVP, MYH9, MYL3, MYL6, MYL9, MYO1F, MYO1G, NAAA, NCF2, NT5C, NUP210, PARVB, PDE5A, PDLIM1, PF4, PGAM1, PLBD1, PLEC, PNP, PRDX2, PRDX6, PRF1, PRKDC, PRTN3, PSAP, PTGS1, PTPRC, PYCARD, RAB11B, RAB27B, RASGRP2, RBM39, RCC2, RNASE2, RNF213, RNPEP, RPS5, RPS7, RSU1, RTN4, S100A10, SAMHD1, SDHA, SELP, SERPINB1, SERPINB6, SF3B1, SLC4A1, SNAP23, SNCA, SPTA1, SPTB, SQOR, SRC, SSRP1, STIP1, STOM, TAGLN2, TAP1, TBXAS1, THBS1, TJP2, TLN1, TOP2B, TPM1, TPM4, TREML1, TUBA4A, TUBA8, TUBB1, TYMP, UNC13D, UQCRC1, UQCRC2, VASP, VCL, WARS1, YWHAZ, ZAP70, ZYX

Column: 41598_2021_94027_MOESM2_ESM.xlsx-Table_S3-Gene_names
Caption: 1752 and 1768 were identified in fragile X and control individuals respectively (Supplementary Table **S1**)  Supplementary Tables
Genes (100): ACTBL2, ACTN1, ACTR2, ACTR3, AHNAK, ANXA1, ANXA6, AP3D1, ATP2A3, ATP5F1A, ATP5F1B, ATP5F1C, CAPN1, CLTC, CYB5R3, DEK, EIF4A1, F13A1, FERMT3, FGA, FGB, FGG, GAPDH, GNAI2, H1-10, H1-3, H4C1, HBB, HK1, HNRNPK, HNRNPU, HP1BP3, HSP90AB1, HSP90B1, HSPA8, IDH2, ILK, IQGAP1, LDHA, MACROH2A1, MMRN1, MNDA, MPO, MSN, MYH9, NOP56, NOP58, NUCLEOLIN, PARP1, PARVB, PCBP1, PDIA3, PF4, PFKL, PGK1, PHB2, PKM, PLEK, PPIA, PRPF38B, PRPF40A, PTPN6, RACK1, RNPS1, RPL10A, RPL18, RPL23A, RPL27, RPL30, RPL4, RPL7, RPL7A, RPN1, RPS18, RPS25, RPS3, RPS3A, RPS8, RSU1, S100A8, SAMHD1, SLC25A5, SLC4A1, SNRPD3, SNRPE, SPP2, STOM, TLN1, TOP1, TUBA4A, TUBB, TUBB1, UQCRC2, VCL, VDAC1, VDAC2, VDAC3, VIM, WDR1, XRCC5
